Source: Rummagene, which extracts columns of genes from supplementary tables. Genes are given as human symbols even where the study used another organism, and not in the table's order.

Genes (967): A2M, ABCA10, ABCA6, ABCA8, ABCC9, ABHD2, ABI3BP, ABL2, ACKR3, ACP5, ACSL4, ACTA2, ACTB, ACTG2, ACTN4, ADAM17, ADAM19, ADAM28, ADAMDEC1, ADAMTS1, ADAMTS12, ADAMTS13, ADAMTS2, ADAMTS4, ADAMTS5, ADAMTS9, ADAMTSL3, ADAMTSL4, ADAP2, ADCY3, ADD3, ADGRA2, ADGRE2, ADGRF5, ADGRL2, ADH1B, ADIRF, ADM, AFF4, AGAP3, AGO2, AGT, AHNAK, AKAP1, AKAP12, ALCAM, ALDH1A1, ALDH1A3, ALKAL2, AMPD3, ANGPT2, ANGPTL1, ANGPTL2, ANKRD28, ANO1, ANTXR1, AP2S1, APCDD1, APLP2, APOD, APOE, APOLD1, AREG, ARF4, ARHGAP1, ARHGAP10, ARHGDIB, ARHGEF17, ARID4B, ARID5B, ARIH1, ARL4C, ARL6IP5, ARRDC3, ASPN, ATF3, ATF4, ATP13A3, ATP1B1, ATP1B2, ATP1B3, ATP2A2, ATP2B1, ATP5F1D, AXL, B2M, B4GALT1, B4GALT5, BACH1, BAG3, BASP1, BAZ1A, BBX, BDKRB2, BGN, BHLHE40, BIRC2, BIRC3, BMP2, BMP4, BMP5, BMP7, BMP8A, BST2, BTG3, BZW1, BZW2, C11orf96, C1QTNF1, C1R, C1orf21, C3, C7, CACNA1H, CADM3, CALM1, CALR, CALU, CAMK2N1, CAPN6, CAST, CAV1, CAVIN1, CCDC3, CCDC68, CCDC71L, CCDC80, CCL11, CCL13, CCL19, CCL2, CCL21, CCL22, CCL4, CCL8, CCN1, CCN2, CCND1, CD109, CD248, CD302, CD36, CD4, CD44, CD74, CD81, CD82, CD9, CD99, CDC42SE1, CDH11, CDH13, CDH6, CDK2AP1, CDKN1A, CEBPB, CEBPD, CELF2, CEMIP2, CFD, CFH, CFL1, CH25H, CHD1, CHD2, CHI3L1, CHIC2, CHL1, CHMP1B, CHRDL1, CHST11, CHST2, CHSY1, CILP, CIRBP, CITED2, CKLF, CLIC4, CLU, CNN2, CNTN1, COL12A1, COL13A1, COL14A1, COL15A1, COL18A1, COL1A1, COL1A2, COL3A1, COL4A1, COL4A2, COL4A5, COL4A6, COL5A1, COL5A2, COL5A3, COL6A1, COL6A3, COL7A1, COL8A1, COLEC12, COX7C, COXFA4, COXFA4L2, CP, CPE, CPED1, CPM, CPXM1, CRIP2, CRISPLD2, CRYBG3, CSPG4, CSRP1, CSRP2, CST1, CST3, CTHRC1, CTNNAL1, CTSB, CTSC, CTSD, CTSH, CTSK, CTSS, CXCL1, CXCL11, CXCL12, CXCL13, CXCL14, CXCL2, CXCL3, CXCL8, CXCR4, CYBRD1, CYGB, CYTL1, DAAM1, DAAM2, DAB2, DACH1, DACT1, DCLK1, DCN, DDHD1, DDR2, DDX21, DDX3X, DHX9, DIAPH2, DIO2, DLL1, DMD, DMKN, DNAJA1, DNAJB6, DNAJB9, DPP4, DPT, DPYD, DPYSL2, DPYSL3, DSE, DSEL, DST, DUSP14, DUSP2, DUSP5, DYRK3, EBAG9, EBF1, ECM2, EDIL3, EDNRA, EDNRB, EFEMP1, EFHD1, EFHD2, EGFLAM, EGFR, EGR1, EHD2, EID1, ELL2, ELN, EMCN, EMP1, EMP3, ENAH, ENHO, ENPEP, EPAS1, EPB41L1, EPB41L2, EPHA2, EPHA3, EPHA7, EPHX1, EPS8, ERF, ERRFI1, ESAM, ETF1, ETS1, ETS2, ETV1, EZR, F2R, F2RL2, F3, FABP4, FABP5, FAM107A, FAM107B, FAP, FAU, FBLN1, FBLN2, FBLN5, FBN1, FBN2, FBXO32, FGF7, FGFR2, FGL2, FHL1, FHL2, FKBP10, FKBP5, FLT1, FMOD, FN1, FOS, FOSB, FOSL1, FOSL2, FOXF1, FOXO3, FOXQ1, FRZB, FST, FZD1, GABARAPL1, GADD45A, GADD45B, GADD45G, GAPDH, GAS7, GASK1B, GBP4, GDF15, GEM, GFPT2, GGT5, GJA1, GJA4, GJC1, GLIPR1, GLP2R, GLUL, GMFG, GNAS, GNG5, GNL3, GPC6, GPNMB, GPR4, GPX3, GREM1, GSN, GUCY1A1, GUCY1B1, GUK1, H2AZ1, H3-3B, H4C3, HACD4, HAPLN1, HAPSTR1, HAS2, HBP1, HCFC1R1, HDGF, HERPUD1, HES1, HEYL, HGF, HHIP, HIF1A, HIGD1B, HIP1, HIPK2, HIVEP2, HIVEP3, HLA-A, HLA-B, HLA-C, HLA-DPA1, HLA-DRA, HMGA1, HMGB1, HNRNPC, HNRNPH1, HRH1, HSD17B2, HSP90AA1, HSP90AB1, HSPA5, HSPA8, HSPA9, HSPB6, HSPB8, HSPD1, HSPH1, HTRA1, HTRA3, ICAM1, ICAM4, ID1, ID2, ID3, ID4, IER2, IER3, IFI27, IFI27L2, IFI35, IFI6, IGF1, IGFBP3, IGFBP4, IGFBP5, IGFBP7, IL1R1, IL2RG, IL32, IL33, IL6, IL6ST, IL7R, INHBA, INPP4B, INSIG1, IPO7, IRAG1, IRF1, ISG15, ISLR, ISYNA1, ITGA1, ITGA11, ITGA2, ITGA5, ITGA7, ITGA8, ITIH5, ITM2A, ITPRIP, JAG1, JCHAIN, JMJD1C, JUN, JUNB, KCNE4, KCTD12, KCTD3, KDM6B, KIAA0040, KIAA1217, KIRREL1, KITLG, KLF2, KLF5, KLF6, KLF9, KLHL21, KMT2E, KRAS, KREMEN1, LAMA2, LAMA4, LAMA5, LAMC1, LASP1, LBH, LDHA, LDLR, LGALS1, LHFPL6, LIFR, LIMCH1, LINGO1, LMNA, LMOD1, LOX, LOXL2, LPL, LRP1, LRRC32, LSP1, LTBP1, LTBP2, LTBP4, LUM, LUZP1, LXN, LY6E, MAF, MAF1, MAFF, MAFK, MAMDC2, MAN2A1, MAP1B, MAP1LC3A, MAP1LC3B, MAP2K3, MAP3K20, MAP3K7CL, MAP3K8, MAP7D1, MAPK6, MAPKAP1, MAPKAPK2, MAPRE2, MARCKS, MARCKSL1, MASP1, MATN2, MCAM, MCL1, MCTP1, MED13, MEF2C, MEF2D, MEST, MFAP2, MFAP4, MFAP5, MFGE8, MFHAS1, MGAT5, MGLL, MGP, MICAL2, MME, MMP1, MMP11, MMP14, MMP2, MMP3, MPHOSPH6, MPRIP, MRPS6, MSC, MT-ATP8, MT-ND6, MT2A, MTUS1, MUSK, MYADM, MYH11, MYH9, MYL6, MYL9, MYLK, MYO1B, MZB1, NAMPT, NAP1L1, NBL1, NCOA7, NDNF, NDRG2, NEGR1, NET1, NEURL1B, NEXN, NFIA, NFIB, NFIX, NFKB1, NFKBIA, NFKBIZ, NIBAN1, NID1, NINJ1, NOTCH3, NOVA1, NPC2, NPY, NR2F2, NR4A1, NR4A2, NR4A3, NRARP, NREP, NRG1, NRIP1, NSG1, NTM, NUAK1, NUCKS1, NUDT4, NUP153, OAZ2, ODF2L, OGN, OLFML1, OLFML2A, OLFML2B, OSBPL1A, OSMR, OTULINL, P2RY14, P4HB, PAG1, PALLD, PALM2AKAP2, PAM, PAPPA, PARM1, PBX1, PBX3, PCDH18, PCDH19, PCDH7, PCOLCE, PCSK6, PCYOX1, PDE3B, PDE4B, PDE5A, PDGFA, PDGFD, PDGFRA, PDGFRB, PDIA3, PDK4, PDLIM3, PDLIM5, PDPN, PDZRN3, PEA15, PFKFB3, PGF, PGRMC1, PHLDA1, PID1, PIK3R1, PIM1, PIM3, PITX1, PKM, PLAC9, PLAT, PLAU, PLAUR, PLEKHB2, PLK2, PLOD1, PLOD2, PLPP1, PLPP3, PLTP, PLXDC1, PLXDC2, PMAIP1, PMP22, PNP, PNPLA8, PODN, POLR3G, POMP, POSTN, PPIC, PPIF, PPP1R14A, PPP1R15A, PPP1R15B, PPP1R18, PRDM1, PRDM11, PRELP, PROM1, PROS1, PRRX1, PRSS23, PSIP1, PSMA7, PSME1, PTBP1, PTCH1, PTGDS, PTGES, PTGFR, PTGFRN, PTGIS, PTGS1, PTGS2, PTK2, PTN, PTPN1, PTPRD, PTPRE, PTX3, PXDC1, PXDN, PXK, QKI, RAB1A, RAB31, RAB7A, RAC2, RAN, RAPGEF2, RARRES1, RARRES2, RASSF5, RB1CC1, RBBP6, RBP5, RCAN2, RCC2, RCSD1, RDH10, RECK, REL, REV3L, RFLNB, RGCC, RGMA, RGS1, RGS10, RGS16, RGS5, RHOB, RIPK2, RND3, RNF152, RPL11, RPL13, RPL13A, RPL15, RPL18, RPL18A, RPL21, RPL23A, RPL24, RPL26, RPL7, RPLP0, RPLP1, RPLP2, RPS15, RPS2, RPS26, RPS27, RPS3, RSPO3, RTN4, RUNX1, RYBP, S100A13, S100A4, S100A6, S1PR3, SAMD11, SAMD4A, SAMHD1, SAT1, SCARA5, SCN7A, SCPEP1, SCUBE1, SCUBE2, SDCBP, SEC11C, SEC14L1, SEC24A, SELENBP1, SELENOM, SELENOP, SEMA3A, SEMA5A, SEPTIN4, SEPTIN7, SEPTIN9, SERPINE2, SERPINF1, SERPING1, SERPINH1, SERPINI1, SF1, SFPQ, SFRP1, SFRP2, SFRP4, SGK1, SH3BP4, SKI, SLAMF7, SLC16A1, SLC25A37, SLC25A44, SLC2A1, SLC2A3, SLC38A2, SLC39A14, SLC3A2, SLC7A5, SLCO2B1, SLIT2, SLIT3, SLITRK6, SMARCA2, SMIM14, SMOC2, SNED1, SOCS3, SOD2, SOD3, SORBS3, SOX4, SOX6, SPARC, SPARCL1, SPATS2L, SPEN, SPON1, SPON2, SPRY1, SPRY4, SPSB1, SPTBN1, SQSTM1, SRGN, SRPX, SRSF5, SSC5D, SSPN, SSR4, ST3GAL1, STC1, STEAP1, STEAP2, STK4, STMN2, STOM, SULF1, SULF2, SUSD6, SYNM, SYNPO2, TACC1, TAGLN, TAGLN2, TAGLN3, TAOK1, TBX2, TCF21, TCF4, TCF7L2, TCIM, TES, TFRC, TGFBI, TGFBR3, TGIF1, TGM2, THBD, THBS1, THBS2, THY1, TIMP1, TIMP2, TIMP3, TINAGL1, TM4SF1, TMEFF2, TMEM119, TMEM150C, TMEM158, TMEM47, TMOD3, TMSB10, TMT1A, TMTC2, TNC, TNFAIP2, TNFAIP3, TNFAIP6, TNFAIP8, TNFRSF10B, TNFRSF10D, TNFRSF12A, TNFSF10, TNFSF11, TNFSF13B, TNS1, TNS2, TNS3, TOP1, TOX2, TP53BP2, TP53I11, TPM1, TPM2, TPM4, TPPP3, TPT1, TRIB1, TRIB2, TRPA1, TSC22D1, TSC22D2, TSC22D3, TSHZ2, TSPAN2, TSPAN33, TSPYL2, TUBA1C, TUBB2A, TWIST1, TXNDC17, TXNIP, TYMP, UACA, UBE2D1, UBE2D3, UFM1, UGCG, UQCR11, USP12, UTRN, VASN, VASP, VCAM1, VCAN, VEGFA, VSTM2A, VSTM4, VWA5A, WAC, WARS1, WFDC1, WNT2, WNT2B, WNT4, WNT5A, WTAP, WWP1, XBP1, YBX3, YWHAG, ZBTB16, ZBTB21, ZBTB43, ZC3H12A, ZEB1, ZEB2, ZFAND5, ZFP36, ZFP36L2, ZNF331, ZNF704, ZSWIM6
Column: 42003_2022_4298_MOESM11_ESM.xlsx-Supplementary_Data8-Unnamed_0
Caption: from colon mucosa and from colon cancer tissues (Supplementary Fig. 7a, b, Supplementary Data **8**)  Supplementary Data 8

Genes (9): C12orf57, C2, C3, C4A, C5, C6, C7, C9, SUPT20H
Column: 42003_2022_4298_MOESM11_ESM.xlsx-Supplementary_Data8-cluster
Caption: from colon mucosa and from colon cancer tissues (Supplementary Fig. 7a, b, Supplementary Data **8**)  Supplementary Data 8

Genes (955): A2M, ABCA10, ABCA6, ABCA8, ABCC9, ABHD2, ABI3BP, ABL2, ACKR3, ACP5, ACSL4, ACTA2, ACTB, ACTG2, ACTN4, ADAM17, ADAM19, ADAM28, ADAMDEC1, ADAMTS1, ADAMTS12, ADAMTS2, ADAMTS4, ADAMTS9, ADAMTSL3, ADAMTSL4, ADAP2, ADCY3, ADD3, ADGRA2, ADGRE2, ADGRF5, ADGRL2, ADH1B, ADIRF, ADM, AFF4, AGAP3, AGO2, AGT, AHNAK, AKAP12, ALCAM, ALDH1A1, ALDH1A3, ALKAL2, AMPD3, ANGPT2, ANGPTL1, ANGPTL2, ANKRD28, ANO1, ANTXR1, AP2S1, APCDD1, APLP2, APOD, APOE, APOLD1, AREG, ARF4, ARHGAP1, ARHGAP10, ARHGDIB, ARHGEF17, ARID4B, ARID5B, ARIH1, ARL4C, ARL6IP5, ARRDC3, ASPN, ATF3, ATF4, ATP13A3, ATP1B1, ATP1B2, ATP1B3, ATP2A2, ATP2B1, ATP5F1D, AXL, B2M, B4GALT1, B4GALT5, BACH1, BAG3, BASP1, BAZ1A, BBX, BDKRB2, BGN, BHLHE40, BIRC2, BIRC3, BMP2, BMP4, BMP5, BMP7, BMP8A, BST2, BTG3, BZW1, BZW2, C11orf96, C1QTNF1, C1R, C1orf21, C3, C7, CACNA1H, CADM3, CALM1, CALR, CALU, CAMK2N1, CAPN6, CAST, CAV1, CAVIN1, CCDC3, CCDC68, CCDC71L, CCDC80, CCL11, CCL13, CCL19, CCL2, CCL21, CCL4, CCL8, CCN1, CCN2, CCND1, CD109, CD248, CD302, CD36, CD4, CD44, CD74, CD81, CD82, CD9, CD99, CDC42SE1, CDH11, CDH13, CDH6, CDK2AP1, CDKN1A, CEBPB, CEBPD, CELF2, CEMIP2, CFD, CFH, CFL1, CH25H, CHD1, CHD2, CHI3L1, CHIC2, CHL1, CHMP1B, CHRDL1, CHST11, CHST2, CHSY1, CILP, CIRBP, CITED2, CLIC4, CLU, CNN2, CNTN1, COL12A1, COL13A1, COL14A1, COL15A1, COL18A1, COL1A1, COL1A2, COL3A1, COL4A1, COL4A2, COL4A5, COL4A6, COL5A1, COL5A2, COL5A3, COL6A1, COL6A3, COL7A1, COL8A1, COLEC12, COX7C, COXFA4, COXFA4L2, CP, CPE, CPED1, CPM, CPXM1, CRIP2, CRISPLD2, CRYBG3, CSPG4, CSRP1, CSRP2, CST1, CST3, CTHRC1, CTNNAL1, CTSB, CTSC, CTSD, CTSH, CTSK, CTSS, CXCL1, CXCL12, CXCL14, CXCL2, CXCL3, CXCL8, CXCR4, CYBRD1, CYGB, CYTL1, DAAM1, DAAM2, DAB2, DACH1, DACT1, DCLK1, DCN, DDHD1, DDR2, DDX21, DDX3X, DHX9, DIAPH2, DIO2, DLL1, DMD, DMKN, DNAJA1, DNAJB6, DNAJB9, DPP4, DPT, DPYD, DPYSL2, DPYSL3, DSE, DSEL, DST, DUSP14, DUSP2, DUSP5, DYRK3, EBAG9, EBF1, ECM2, EDIL3, EDNRA, EDNRB, EFEMP1, EFHD1, EFHD2, EGFLAM, EGFR, EGR1, EHD2, EID1, ELL2, ELN, EMCN, EMP1, EMP3, ENAH, ENHO, ENPEP, EPAS1, EPB41L1, EPB41L2, EPHA2, EPHA3, EPHA7, EPHX1, EPS8, ERF, ERRFI1, ESAM, ETF1, ETS1, ETS2, ETV1, EZR, F2R, F2RL2, F3, FABP4, FABP5, FAM107A, FAM107B, FAP, FAU, FBLN1, FBLN2, FBLN5, FBN1, FBN2, FBXO32, FGF7, FGFR2, FGL2, FHL1, FHL2, FKBP10, FKBP5, FLT1, FMOD, FN1, FOS, FOSB, FOSL1, FOSL2, FOXF1, FOXO3, FOXQ1, FRZB, FST, FZD1, GABARAPL1, GADD45A, GADD45B, GADD45G, GAPDH, GAS7, GASK1B, GBP4, GDF15, GEM, GFPT2, GGT5, GJA1, GJA4, GJC1, GLIPR1, GLP2R, GLUL, GMFG, GNAS, GNG5, GNL3, GPC6, GPNMB, GPR4, GPX3, GREM1, GSN, GUCY1A1, GUCY1B1, GUK1, H2AZ1, H3-3B, H4C3, HACD4, HAPLN1, HAPSTR1, HAS2, HBP1, HCFC1R1, HDGF, HERPUD1, HES1, HEYL, HGF, HHIP, HIF1A, HIGD1B, HIP1, HIPK2, HIVEP2, HIVEP3, HLA-A, HLA-B, HLA-C, HLA-DPA1, HLA-DRA, HMGA1, HMGB1, HNRNPC, HNRNPH1, HRH1, HSD17B2, HSP90AA1, HSP90AB1, HSPA5, HSPA8, HSPA9, HSPB6, HSPB8, HSPD1, HSPH1, HTRA1, HTRA3, ICAM1, ICAM4, ID1, ID2, ID3, ID4, IER2, IER3, IFI27, IFI27L2, IFI35, IFI6, IGF1, IGFBP3, IGFBP4, IGFBP5, IGFBP7, IL1R1, IL2RG, IL32, IL33, IL6, IL6ST, IL7R, INHBA, INPP4B, INSIG1, IPO7, IRAG1, IRF1, ISG15, ISLR, ISYNA1, ITGA1, ITGA2, ITGA5, ITGA7, ITGA8, ITIH5, ITM2A, ITPRIP, JAG1, JCHAIN, JMJD1C, JUN, JUNB, KCNE4, KCTD12, KCTD3, KDM6B, KIAA0040, KIAA1217, KIRREL1, KITLG, KLF2, KLF5, KLF6, KLF9, KLHL21, KMT2E, KRAS, KREMEN1, LAMA2, LAMA4, LAMA5, LAMC1, LASP1, LBH, LDHA, LDLR, LGALS1, LHFPL6, LIFR, LIMCH1, LINGO1, LMNA, LMOD1, LOX, LOXL2, LPL, LRP1, LRRC32, LSP1, LTBP1, LTBP2, LTBP4, LUM, LUZP1, LXN, LY6E, MAF, MAFF, MAFK, MAMDC2, MAN2A1, MAP1B, MAP1LC3A, MAP1LC3B, MAP2K3, MAP3K20, MAP3K7CL, MAP3K8, MAP7D1, MAPK6, MAPKAP1, MAPKAPK2, MAPRE2, MARCKS, MARCKSL1, MASP1, MATN2, MCAM, MCL1, MCTP1, MED13, MEF2C, MEF2D, MEST, MFAP2, MFAP4, MFAP5, MFGE8, MFHAS1, MGAT5, MGLL, MGP, MICAL2, MME, MMP1, MMP11, MMP14, MMP2, MMP3, MPHOSPH6, MPRIP, MRPS6, MSC, MT-ATP8, MT-ND6, MT2A, MTUS1, MUSK, MYADM, MYH11, MYH9, MYL6, MYL9, MYLK, MYO1B, MZB1, NAMPT, NAP1L1, NBL1, NCOA7, NDNF, NDRG2, NEGR1, NET1, NEURL1B, NEXN, NFIA, NFIB, NFIX, NFKB1, NFKBIA, NFKBIZ, NIBAN1, NID1, NINJ1, NOTCH3, NOVA1, NPC2, NPY, NR2F2, NR4A1, NR4A2, NR4A3, NRARP, NREP, NRG1, NRIP1, NSG1, NTM, NUAK1, NUCKS1, NUDT4, NUP153, OAZ2, ODF2L, OGN, OLFML1, OLFML2A, OLFML2B, OSBPL1A, OSMR, OTULINL, P2RY14, P4HB, PAG1, PALLD, PALM2AKAP2, PAM, PAPPA, PARM1, PBX1, PBX3, PCDH18, PCDH19, PCDH7, PCOLCE, PCSK6, PCYOX1, PDE3B, PDE4B, PDE5A, PDGFA, PDGFD, PDGFRA, PDGFRB, PDIA3, PDK4, PDLIM3, PDLIM5, PDPN, PDZRN3, PEA15, PFKFB3, PGF, PGRMC1, PHLDA1, PID1, PIK3R1, PIM1, PIM3, PITX1, PKM, PLAC9, PLAT, PLAU, PLAUR, PLEKHB2, PLK2, PLOD1, PLOD2, PLPP1, PLPP3, PLTP, PLXDC1, PLXDC2, PMAIP1, PMP22, PNP, PNPLA8, PODN, POMP, POSTN, PPIC, PPIF, PPP1R14A, PPP1R15A, PPP1R15B, PPP1R18, PRDM1, PRELP, PROM1, PROS1, PRRX1, PRSS23, PSIP1, PSMA7, PSME1, PTBP1, PTCH1, PTGDS, PTGES, PTGFR, PTGFRN, PTGIS, PTGS1, PTGS2, PTK2, PTN, PTPN1, PTPRD, PTPRE, PTX3, PXDC1, PXDN, PXK, QKI, RAB1A, RAB31, RAB7A, RAC2, RAN, RAPGEF2, RARRES1, RARRES2, RASSF5, RB1CC1, RBBP6, RBP5, RCAN2, RCC2, RCSD1, RDH10, RECK, REL, REV3L, RFLNB, RGCC, RGMA, RGS1, RGS10, RGS16, RGS5, RHOB, RIPK2, RND3, RNF152, RPL11, RPL13, RPL13A, RPL15, RPL18, RPL18A, RPL21, RPL23A, RPL24, RPL26, RPL7, RPLP0, RPLP1, RPLP2, RPS15, RPS2, RPS26, RPS27, RPS3, RSPO3, RTN4, RUNX1, RYBP, S100A13, S100A4, S100A6, S1PR3, SAMD11, SAMD4A, SAMHD1, SAT1, SCARA5, SCN7A, SCPEP1, SCUBE1, SCUBE2, SDCBP, SEC11C, SEC14L1, SEC24A, SELENBP1, SELENOM, SELENOP, SEMA3A, SEMA5A, SEPTIN4, SEPTIN7, SEPTIN9, SERPINE2, SERPINF1, SERPING1, SERPINH1, SERPINI1, SF1, SFPQ, SFRP1, SFRP2, SFRP4, SGK1, SH3BP4, SKI, SLAMF7, SLC16A1, SLC25A37, SLC25A44, SLC2A1, SLC2A3, SLC38A2, SLC39A14, SLC3A2, SLC7A5, SLCO2B1, SLIT2, SLIT3, SLITRK6, SMARCA2, SMIM14, SMOC2, SNED1, SOCS3, SOD2, SOD3, SORBS3, SOX4, SOX6, SPARC, SPARCL1, SPATS2L, SPEN, SPON1, SPON2, SPRY1, SPRY4, SPSB1, SPTBN1, SQSTM1, SRGN, SRPX, SRSF5, SSC5D, SSPN, SSR4, ST3GAL1, STC1, STEAP1, STEAP2, STK4, STMN2, STOM, SULF1, SULF2, SUSD6, SYNM, SYNPO2, TACC1, TAGLN, TAGLN2, TAOK1, TBX2, TCF21, TCF4, TCF7L2, TCIM, TES, TFRC, TGFBI, TGFBR3, TGIF1, TGM2, THBD, THBS1, THBS2, THY1, TIMP1, TIMP2, TIMP3, TINAGL1, TM4SF1, TMEFF2, TMEM119, TMEM150C, TMEM158, TMEM47, TMOD3, TMSB10, TMT1A, TMTC2, TNC, TNFAIP2, TNFAIP3, TNFAIP6, TNFAIP8, TNFRSF10B, TNFRSF10D, TNFRSF12A, TNFSF10, TNFSF11, TNFSF13B, TNS1, TNS2, TNS3, TOP1, TOX2, TP53BP2, TP53I11, TPM1, TPM2, TPM4, TPPP3, TPT1, TRIB1, TRIB2, TRPA1, TSC22D1, TSC22D2, TSC22D3, TSHZ2, TSPAN2, TSPAN33, TSPYL2, TUBA1C, TUBB2A, TWIST1, TXNDC17, TXNIP, TYMP, UACA, UBE2D1, UBE2D3, UFM1, UGCG, UQCR11, USP12, UTRN, VASN, VASP, VCAM1, VCAN, VEGFA, VSTM2A, VSTM4, VWA5A, WAC, WARS1, WFDC1, WNT2, WNT2B, WNT4, WNT5A, WTAP, WWP1, XBP1, YBX3, YWHAG, ZBTB16, ZBTB21, ZBTB43, ZC3H12A, ZEB1, ZEB2, ZFAND5, ZFP36, ZFP36L2, ZNF331, ZNF704, ZSWIM6
Column: 42003_2022_4298_MOESM11_ESM.xlsx-Supplementary_Data8-gene
Caption: from colon mucosa and from colon cancer tissues (Supplementary Fig. 7a, b, Supplementary Data **8**)  Supplementary Data 8

Genes (7): C1QA, LPL, MCAM, MYLK, SSX2IP, TINAGL1, TSTD3P
Column: 42003_2022_4298_MOESM8_ESM.xlsx-OGNpPI16-gene
Caption: b, Supplementary Data 3, 4. The dominant populations of cancer-related myofibroblasts and fibroblasts include RGS**5**  Supplementary Data 5

Genes (42): ADAMTS9, ALS2CL, ANGPT2, C3orf80, C6orf47, CCDC3, CCN2, COQ2, COX5A, DNAJB11, DYNLT1, EPCAM, EPRS1, GJC1, GPSM3, H2AZ1, ICAM3, IGFBP2, ISG15, KCNJ8, LOXL2, MARCHF7, MCAM, MRPL47, MSRA, MTLN, MYO1B, NLGN4X, ORAI1, PIEZO1, PLAAT4, PMAIP1, PPARGC1B, PTPRE, RAB28, RASAL2, RRP8, SOBP, SOCS3, TAGLN, TNFAIP8, ZFP36
Column: 42003_2022_4298_MOESM8_ESM.xlsx-OGNpIGF1-gene
Caption: b, Supplementary Data 3, 4. The dominant populations of cancer-related myofibroblasts and fibroblasts include RGS**5**  Supplementary Data 5

Genes (34): CHRDL2, CYB561, DDT, DPT, EDNRB, ENC1, EPCAM, FAM13C, FNTB, G0S2, HES4, IFI27, IGDCC4, IGFBP4, MRPL14, MTA3, NARS1, OLFM4, PDLIM3, PIGF, PLA2G2A, PLAAT4, PTGDS, PTGES, PTGFR, RASD2, SCG5, SCN7A, SERPINE2, TAC3, TES, TMSB10, TSPAN11, TYMP
Column: 42003_2022_4298_MOESM8_ESM.xlsx-OGNpKCNN3-gene
Caption: b, Supplementary Data 3, 4. The dominant populations of cancer-related myofibroblasts and fibroblasts include RGS**5**  Supplementary Data 5

Genes (359): ABCA6, ABCA8, ABI3BP, ACTR3, ADAMDEC1, ADAMTS1, ADAMTS14, ADAMTS4, ADAMTS9, AGR2, AGT, ALDH2, AMD1, ANGPTL1, ANXA2, APLP2, APOD, ARF4, ARL5B, ASXL1, ATF3, ATF4, ATP2A2, B4GALT1, BASP1, BAZ1A, BCL3, BGN, BHLHE40, BIRC3, BMP5, BRD2, C11orf96, C3, C7, CALD1, CALR, CCDC68, CCDC80, CCL11, CCL2, CCL8, CCNL1, CD109, CD302, CD74, CD81, CD99, CDKN1A, CDKN1C, CEBPB, CFH, CFL1, CGAS, CHD1, CHMP1B, CILP, CNTN1, COL14A1, COL15A1, COL5A2, COL6A2, COLEC11, CP, CPM, CPXM1, CSRNP1, CSRP2, CTSK, CTSS, CXCL1, CXCL12, CXCL14, CXCL2, CXCL3, CXCL8, CYCS, DCN, DDX3X, DDX5, DEDD2, DHX36, DHX9, DIO2, DNAJA1, DPP4, DPT, DUSP5, DYRK3, EDIL3, EFEMP1, EGFR, EGR1, EGR2, EGR3, EIF1, EIF4A3, EIF4G2, ELN, ENC1, EPAS1, EPCAM, ERRFI1, ETS2, FABP4, FABP5, FAM107A, FAM177A1, FBLN1, FBLN2, FBN1, FGD4, FGF7, FHL2, FKBP5, FN1, FOSB, FUS, FXYD6, GAPDH, GBP1, GDF15, GEM, GLIS2, GLUL, GPC6, GPX3, GSN, H2AX, H2AZ1, H3-3B, HAPLN3, HEXIM1, HIF1A, HLA-B, HLA-C, HLA-DRA, HMGCS1, HNRNPA2B1, HNRNPH1, HNRNPH3, HSP90AA1, HSP90AB1, HSPA5, HSPA8, HSPB6, HSPH1, ICAM1, ICAM4, ID2, IER3, IFRD1, IGFBP4, IGFBP5, IGFBP6, IL1R1, IL32, ILF3, IP6K2, IRAG1, IRF1, IRF8, ITIH5, ITM2A, ITPR1, JCHAIN, JMJD6, JUNB, JUND, KDM6B, KIAA0040, KLF10, KLF15, KLF4, KRT18, KSR1, LACTB, LAMA2, LAMB1, LAP3, LDHA, LDLR, LDLRAD4, LIMA1, LITAF, LMNA, LSP1, LTBP1, LTBP4, MAFF, MAMDC2, MARCKSL1, MATN2, MCAM, MCL1, MCTP1, MFAP2, MIDN, MSANTD3, MSC, MT-CO3, MT-ND2, MT-ND6, MTHFD2, NAMPT, NCOA7, NECTIN2, NEXN, NFIL3, NFKB2, NFKBIA, NFKBIE, NFKBIZ, NME1, NNMT, NOP56, NPM1, NR4A1, NR4A2, NRP2, NSG1, NTN4, NUDT4, OGN, PAM, PANX1, PCDH7, PCF11, PDE4B, PDE4D, PDIA3, PDK4, PER3, PFKFB3, PFN1, PGF, PHLDA1, PHLDA2, PID1, PIK3R1, PIM1, PIM3, PLAC9, PMEPA1, POLG2, PPIF, PPP1R15A, PPP1R15B, PPRC1, PRDM1, PRDX4, PTEN, PTGDS, PTMA, PTN, RARRES2, RBBP6, RBP5, RCAN2, RDH10, RGS5, RHOBTB3, RIPK2, RNF145, RNF19B, RPL18A, RPS26, RPS4Y1, RRAD, RUNX1, S100A4, S1PR3, SAMHD1, SAT1, SELENOP, SERPINF1, SERTAD1, SFPQ, SFRP1, SLC25A25, SLC25A33, SLC25A44, SLC25A5, SLC2A3, SLC3A2, SLC40A1, SLIT3, SMARCA4, SNAI2, SNRPB, SOCS3, SOD2, SOD3, SPARCL1, SPRY1, SQSTM1, SRF, SRPX, SRSF2, SRSF3, SSC5D, STARD13, SULF2, SUSD6, SVEP1, TAGLN, TAP1, TCF21, TCP1, TENT5C, TFPI2, TFRC, TGFBI, TGFBR3, THBD, THBS1, TIMP1, TIPARP, TLR4, TM4SF1, TMEM158, TMEM47, TMSB4X, TMT1A, TNFAIP2, TNFAIP3, TNFRSF10D, TNFSF10, TNFSF13B, TNS3, TNXB, TOB1, TOP1, TP53BP2, TPM2, TPT1, TRIB1, TRPA1, TSC22D2, TSC22D3, TUBA1B, TUBA1C, TXNIP, UBE2S, UGCG, UNC5B, VASN, VEGFA, VIM, WARS1, WNT4, WNT5A, XBP1, ZBTB16, ZBTB21, ZC3H12A, ZC3HAV1, ZFP36L1, ZFP36L2
Column: 42003_2022_4298_MOESM8_ESM.xlsx-CXCL14pADAMDEC1-gene
Caption: b, Supplementary Data 3, 4. The dominant populations of cancer-related myofibroblasts and fibroblasts include RGS**5**  Supplementary Data 5

Genes (140): ABL2, ADAMTS4, AGL, ALKBH1, AMFR, ANKHD1, ANO1, APOE, ARF5, ARHGEF7, ARMC5, ASPN, BASP1, BCL6, BGN, BHLHE40, C1QA, C1R, C1S, C2, C2CD2, CACNA1H, CCDC9, CCNJL, CD4, CDH24, CDKN1A, COL1A1, COL9A1, CPLANE1, CPXM1, CTSK, CXCL2, CXCL8, CYP7B1, DELE1, DPYSL3, DYNC1I1, EFHD2, ENTREP3, EPB41L1, FASTKD2, FBP1, FCER1G, FGF1, FMNL1, FRS2, GALC, GALNS, GEM, GNAI3, GOLGA3, H3-3B, HSD17B6, IBA57, IER3, IFFO2, IFNGR2, IGDCC4, IGFBP4, IL13RA2, INHBA, INSIG1, ITGAX, ITIH4, JCHAIN, KARS1, KCNAB2, KCNAB3, KIAA1217, KLF10, LSAMP, LURAP1L, LYNX1, LZTS3, MAFF, MAP3K7, MARCHF5, MASP1, MRTFB, MYH11, NAGA, NCOA7, NFKBIE, NOTCH3, NREP, NTN4, PACS1, PAWR, PCGF3, PDIA3, PFKFB3, PIM1, PITPNM2, PLXDC1, PNPLA2, PPP2R5D, PRKCI, PRXL2A, PRXL2B, PTGIS, QSOX1, RASL12, RBBP8, SEPTIN2, SEPTIN8, SETD7, SGIP1, SHFL, SLC29A3, SLC2A3, SLC66A3, SLC6A6, SNX1, SOD2, STING1, STK17B, TBC1D10B, TINAGL1, TLE5, TMEM158, TNFAIP3, TNFRSF10D, TNFSF11, TOR1AIP1, TPT1, TTLL5, TXNDC15, TYSND1, U2AF2, USP25, USP6NL, WARS1, WDR5, WNK1, WWC2, ZMAT3, ZNF282, ZNF385A, ZNF429
Column: 42003_2022_4298_MOESM8_ESM.xlsx-CXCL14pNRG1-gene
Caption: b, Supplementary Data 3, 4. The dominant populations of cancer-related myofibroblasts and fibroblasts include RGS**5**  Supplementary Data 5

Paper: PMC9719516 (part 1 of 3)
